Source: Rummagene, which extracts columns of genes from supplementary tables. Genes are given as human symbols even where the study used another organism, and not in the table's order.

Genes (77): AARSD1, ACSL3, AKAP8L, ANKFY1, APEH, ARL6IP5, ASNS, BCAP31, C9, CCDC47, CHD4, COMT, CPSF6, CSE1L, CSTB, CYB5R3, DHCR24, DLD, DNTTIP2, ENPP1, EPHX1, ESYT1, FARSB, GJA1, GPRC5B, HNRNPA0, HNRNPH1, HP, HSD17B12, IMMT, ITIH2, KIDINS220, KIF23, KRT16, KRT77, MBOAT7, MDH2, MOXD1, MRPS5, MT-CO2, MTHFD2, NOMO1, NSDHL, NVL, OCRL, PCBP1, PFKM, PGRMC2, PPFIBP1, PREB, PRIM2, PSMD12, PTK7, RFC2, RFC4, S100A9, SCPEP1, SMPDL3B, SOAT1, SOD1, SPN, SRPRB, SRSF11, SSR3, TBL3, TFIP11, TKT, TMEM109, TMEM205, TMX1, TP53BP1, UQCR10, URB1, VAMP3, VDAC1, YBX3, ZMPSTE24
Column: 13287_2026_5220_MOESM1_ESM.xlsx-proteomics-Symbol; 13287_2026_5220_MOESM3_ESM.xlsx-proteomics-Symbol

Paper: PMC13729293
